Paper: PMC13707469
Source: Rummagene, which extracts columns of genes from supplementary tables. Genes are given as human symbols even where the study used another organism, and not in the table's order.

Column: v1.xml-Table_5-Gene_Symbol
Genes (28): C4A RAB11A OPRD1 BACE1 DRD2 C3 C2 C1QB NLRP3 C5AR1 C6 C4B C1S APP VTN ARF6 C3AR1 CFH CASP1 C9 CLU CR1 GABRA1 CX3CR1 C5 RAB7A C4BPA SERPING1
